Source: Rummagene, which extracts columns of genes from supplementary tables. Genes are given as human symbols even where the study used another organism, and not in the table's order.

Genes (54): ACP3 AMIGO2 CAPN3 CFAP221 CRABP2 CSGALNACT1 CWH43 DGKI DPP10 ECM1 FNDC4 GABBR2 GALE GALNT7 GPR155 GRIP1 HMGA2 HS6ST2 IGF2BP2 IGSF1 IPCEF1 ITGA2 KIT LIPH LMO3 LRP4 LRRK2 MTCL3 NOVA1 NRCAM NTRK3 PCDH7 PCP4 PLAG1 PLP1 PSD3 PTCHD4 QPCT RBPMS2 RTL5 RXRG SCEL SCN4A SERTM1 SLC26A8 SLIT1 SMAD9 SPATA18 SYNDIG1 TENM1 TFCP2L1 TMEM255A VDR ZNF521
Column: 1471-2164-16-S1-S7.nxml--Gene_symbol
Caption: FAs and FVPTCs are clustering closely together as indicated by the bounding ellipsoids (Figure **1**)  Fifty-five genes differentially expressed between FVPTCs and FAs and comparison with TN sample expressionGABBR2NRCAMECM1HS6ST2RXRGIGF2BP2CRABP2HMGA2IPCEF1GPR155PCP4DPP10LRP4CSGALNACT1FNDC4LRRK2ODZ1LIPHGRIP1SLIT1PCDH7PLP1SOGA3PTCHD4GALNT7QPCTTFCP2L1CWH43PLAG1GALENTRK3KITACPPDGKIVDRFAM70ALOC100129434SPATA18RGAG4ZNF521PSD3SYNDIG1LMO3AMIGO2RBPMS2ITGA2SCN4ANOVA1SMAD9SCELSLC26A8SERTM1CAPN3IGSF1PCDP1

Genes (86): ABCA8 ACP3 ADGRB3 AHNAK2 AMIGO2 ARHGAP36 CAPN3 CDH3 CFAP221 CPEB3 CRABP2 CSGALNACT1 CWH43 DEPTOR DGKI DLEC1 DPP10 DYRK4 ECM1 EDARADD FAM171B FNDC4 GABBR2 GALE GALNT7 GPR155 GRAMD2A GRIP1 HDAC9 HMGA2 HS6ST2 IGF2BP2 IGFBP6 IGSF1 IKZF2 IPCEF1 ITGA2 KIT KRT222 KY LIPH LMO3 LRP1B LRP4 LRRK2 MCTP2 MTCL3 NBEA NCMAP NRCAM NTRK3 NUP62CL PCDH7 PCP4 PHLDA1 PLAG1 PLP1 PSD3 PTCHD4 QPCT RAP1GAP RBPMS2 ROR2 RTL5 RXRG SCEL SCN4A SERTM1 SFTPA1 SGCB SGIP1 SH3RF2 SHROOM4 SLC26A8 SLIT1 SMAD9 SPATA18 SV2A SYTL5 TEAD4 TENM1 TFCP2L1 TMEM255A WNT5A ZNF521 ZNF682
Column: 1471-2164-16-S1-S7-S4.docx-0-Gene_symbol
Caption: at least one exon was significantly downregulated in FVPTCs compared to FAs (Additional file **4**)  Additional file 4Eighty-seven genes with exons differentially expressed between FVPTCs and FAs. This is an unfiltered gene list based on statistics measures and may include genes where, e.g. different exon expression levels were caused by RNA degradation  Click here for file

Paper: PMC4315165
